Paper: PMC4565165
Gene lists read by software from the paper's tables and supplementary files (Rummagene). Names were converted to human gene symbols, whatever the organism studied; row order is not kept.

Column: v1.xml-Table_1-ProteinName
Genes (18): PCSK9, FETUB, SLC25A6, LEAP2, IGFBP5, FBLN1, KNG1, APOA4, HABP2, ITIH1, ALDOA, ITIH4, F13B, IGFBP3, APOE, AHSG, SERPINA10, SELENOP
